Paper: PMC11604900
Source: Rummagene, which extracts columns of genes from supplementary tables. Genes are given as human symbols even where the study used another organism, and not in the table's order.

Column: 12672_2024_1587_MOESM11_ESM.xlsx-Sheet1-Supplementary_Table_S1_A_total_of_382_ferroptosis-related_genes
Genes (240): SLC3A2, PRDX1, CEBPG, ACO1, MUC1, HERPUD1, SOCS1, FLT3, CHAC1, OXSR1, LURAP1L, EIF2S1, HMOX1, HSPA5, GABARAPL1, BRD4, HRAS, TP53, STAT3, ATG4D, ISCU, MAPK8, BMAL1, ACSL4, TXNRD1, EIF2AK4, JUN, FTMT, DRD4, DPP4, TNFAIP3, PRKAA2, ELAVL1, ATG5, BECN1, NCF2, HIC1, NOX3, DDIT3, SLC2A6, SESN2, ABCC1, SNX4, JDP2, AIFM2, HSD17B11, MAFG, CDO1, ATF3, AKR1C3, NNMT, HAVCR1, VLDLR, ULK1, TF, HMGB1, RRM2, OTUB1, PIK3CA, BNIP3, CDKN2A, IDH1, HSF1, GPT2, ALOX15B, ALOX15, ANGPTL7, RPL8, G6PD, ANO6, YWHAE, ZEB1, CAV1, CHMP5, SRXN1, TMBIM4, PLIN2, TRIB3, HNF4A, LPCAT3, MAP3K5, FANCD2, ALOX12, AKR1C1, PANX1, PML, NOX1, ULK2, KLHL24, FTL, ALOXE3, ATG13, HILPDA, CISD1, ALOX12B, TFR2, ENPP2, FTH1, SLC1A4, ATF4, IFNG, MAPK3, BAP1, MAPK9, ACSF2, EMC2, NGB, WIPI1, KEAP1, GABPB1, PHKG2, PTGS2, GCLC, SIRT1, GPX4, TUBE1, PRKAA1, PEBP1, EPAS1, NRAS, CYBB, AKR1C2, SETD1B, TSC22D3, ALB, RIPK1, GOT1, TFRC, SLC2A12, MT1G, CXCL2, MT3, STMN1, TLR4, SLC7A11, LPIN1, NOX5, NF2, TFAP2C, DRD5, ATG3, PRDX6, CAPG, DUOX1, XBP1, MAPK1, RELA, SCD, ACVR1B, SLC38A1, MIOX, VEGFA, BACH1, NQO1, AGPAT3, PGD, NOX4, DUSP1, SQSTM1, FH, CHMP6, ZFP36, EGLN2, CBS, HIF1A, NCOA4, NOS2, GLS2, GDF15, DDIT4, HELLS, EGFR, FBXW7, AURKA, PLIN4, ASNS, TGFBR1, IREB2, SELENOS, ATM, RGS4, SLC2A3, ATG16L1, SLC1A5, BID, ALOX5, CS, SLC40A1, MAP1LC3A, ARRDC3, CISD2, ACSL3, MYB, RB1, HSPB1, SP1, NFE2L2, ATG7, IL6, CD44, CARS1, GCH1, PROM2, SAT1, LONP1, SRC, ATP5MC3, VDAC2, SCP2, WIPI2, STEAP3, MTDH, PCK2, SLC7A5, UBC, ZNF419, ZFP69B, PSAT1, CDKN1A, ATP6V1G2, SLC2A14, HAMP, NFS1, TP63, IL33, SLC2A8, TXNIP, MTOR, LAMP2, MAPK14, SLC2A1, DUOX2, HBA1, YY1AP1, DNAJB6, KRAS, CA9, GABARAPL2, GPX2, FADS2

Column: 12672_2024_1587_MOESM12_ESM.xlsx-Sheet1-Supplementary_Table_S2_A_total_of_1637_ferroptosis-related_lncRNAs_were_identified_by_co-expression_analysis
Genes (220): STAT3, GOT1, NOX4, NCF2, CAPG, FTL, MT1G, OXSR1, FTH1, EMC2, STEAP3, TGFBR1, HBA1, ZNF419, ALOX5, SLC2A12, SLC2A6, VEGFA, KLHL24, SLC1A4, BECN1, XBP1, RRM2, PLIN2, TP53, GABARAPL1, GLS2, PSAT1, ENPP2, HAMP, PTGS2, PRDX1, CA9, NFS1, NRAS, ASNS, PRKAA2, HERPUD1, BID, ZFP69B, SRC, SLC3A2, GABPB1, LPIN1, SRXN1, SLC2A3, HELLS, CXCL2, YWHAE, HRAS, AGPAT3, DRD4, AIFM2, HIC1, WIPI1, CISD2, PLIN4, PANX1, FANCD2, MAPK8, HSPB1, ATP5MC3, CD44, TFRC, DUOX1, SNX4, EGFR, CISD1, ATM, HIF1A, CS, MAPK1, LPCAT3, SLC2A8, SLC40A1, PHKG2, SIRT1, EGLN2, AKR1C3, SCP2, RIPK1, ALB, CHMP5, DDIT4, HSD17B11, AKR1C2, RB1, PRDX6, SELENOS, GCLC, PRKAA1, TMBIM4, SLC2A1, ACO1, ACSL4, PGD, CHAC1, MAFG, GCH1, ABCC1, PEBP1, VLDLR, ALOX12, MAP1LC3A, CEBPG, BRD4, MUC1, LONP1, TNFAIP3, ISCU, UBC, RGS4, AURKA, SESN2, KRAS, BMAL1, GABARAPL2, ATG3, HMOX1, MAPK3, ATG4D, NF2, ANO6, SLC1A5, NCOA4, ATF4, ATP6V1G2, NGB, ACSL3, ATG16L1, ATF3, DUSP1, NOX1, AKR1C1, SAT1, BACH1, IL33, GDF15, TF, NFE2L2, LAMP2, ZFP36, JUN, ACSF2, CDKN1A, MT3, IREB2, MTOR, ELAVL1, HMGB1, SCD, WIPI2, CBS, SP1, RPL8, ALOX15B, DPP4, PCK2, SETD1B, SQSTM1, IL6, SLC7A5, CYBB, OTUB1, ULK1, NOS2, JDP2, NNMT, IDH1, GPT2, FBXW7, NQO1, TXNIP, FH, TUBE1, HILPDA, HSPA5, FADS2, TLR4, ATG5, RELA, DDIT3, PML, EIF2AK4, SLC7A11, DNAJB6, ACVR1B, EIF2S1, LURAP1L, MAP3K5, CDKN2A, ATG13, ATG7, SOCS1, BAP1, VDAC2, G6PD, TFR2, YY1AP1, KEAP1, MTDH, CAV1, BNIP3, PROM2, PIK3CA, STMN1, GPX4, MAPK9, TRIB3, MAPK14, EPAS1, SLC38A1, CHMP6, ZEB1, ARRDC3, TXNRD1, HSF1, ULK2, CDO1, TSC22D3
